Paper: PMC5668168
Source: Rummagene, which extracts columns of genes from supplementary tables. Genes are given as human symbols even where the study used another organism, and not in the table's order.

Column: v1.xml-Table_4-Unnamed_1
Genes (8): GDF5 GNL3 GLT8D1 TP63 CHST11 MCF2L FTO ASTN2
